Paper: PMC5542021
Source: Rummagene, which extracts columns of genes from supplementary tables. Genes are given as human symbols even where the study used another organism, and not in the table's order.

Column: v1.xml-Table_2-Transcript
Genes (7): SEPTIN7 CDC42EP4 CDC42 PAK1 LIMK1 ARHGDIA CDC42EP3
